Paper: PMC10154899
Gene lists read by software from the paper's tables and supplementary files (Rummagene). Names were converted to human gene symbols, whatever the organism studied; row order is not kept.

Column: CTM2-13-e1250-s002.xlsx-Supplementary_Table_3-Supplementary_Table_3_Human_CyTOF_antibodies
Caption: based on surface markers and intracellular cytokines with single‐cell resolution 25 (Supporting Information Table **S3**)  Supporting Information  Click here for additional data file
Genes (26): B3GAT1, CCR2, CCR4, CCR6, CCR7, CD14, CD19, CD1C, CD27, CD4, CD69, CD8A, CX3CR1, CXCR4, CXCR5, FOXP3, IL10, IL17A, IL2, IL22, IL3RA, IL4, IL6, ITGAX, NCAM1, PDCD1
